Paper: PMC3446743
Gene lists read by software from the paper's tables and supplementary files (Rummagene). Names were converted to human gene symbols, whatever the organism studied; row order is not kept.

Column: 793506.f1.pdf-60-Unnamed_2
Caption: Supplementary Material provides key properties of established and candidate imprinted gene subset within the SAGE datasets  Click here for additional data file
Genes (14): BMP8B, COXFA4, DIRAS3, DVL1, FUCA1, GFI1, H2BC26, HSPA6, PEX10, PRDM16, PTPN14, TMEM52, TP73, WRAP73

Column: 793506.f1.pdf-61-Unnamed_1
Caption: Supplementary Material provides key properties of established and candidate imprinted gene subset within the SAGE datasets  Click here for additional data file
Genes (14): ABCG8, ALDH1L1, COPS9, CYP1B1, FGFRL1, HES1, OBSCN, OTX1, RPL22, SPON2, TIGD1, VAX2, ZFP36L2, ZIC1

Column: 793506.f1.pdf-62-Unnamed_1
Caption: Supplementary Material provides key properties of established and candidate imprinted gene subset within the SAGE datasets  Click here for additional data file
Genes (14): ADAMTS16, BTNL2, CDH18, CSF2, DDC, FAM50B, GLI3, GRB10, MPC1, MRAP2, NAP1L5, PLAGL1, SLC22A2, SLC22A3

Column: 793506.f1.pdf-63-Unnamed_1
Caption: Supplementary Material provides key properties of established and candidate imprinted gene subset within the SAGE datasets  Click here for additional data file
Genes (15): CPA4, EVX1, HOXA11, HOXA2, HOXA3, HOXA4, HOXA5, KLF14, MAGI2, MEST, PEG10, PPP1R9A, SGCE, TFPI2, TMEM60

Column: 793506.f1.pdf-64-Unnamed_1
Caption: Supplementary Material provides key properties of established and candidate imprinted gene subset within the SAGE datasets  Click here for additional data file
Genes (14): ABCA1, APBA1, DLGAP2, EGFL7, FASTK, GPT, KCNK9, LMX1B, LY6D, NKAIN3, PHPT1, PURG, SLC4A2, SPATA31D1

Column: 793506.f1.pdf-65-Unnamed_1
Caption: Supplementary Material provides key properties of established and candidate imprinted gene subset within the SAGE datasets  Click here for additional data file
Genes (10): CFAP46, GATA3, IFITM1, LDB1, NKX6-2, OSBPL5, PAOX, PHLDA2, PKP3, VENTX

Column: 793506.f1.pdf-66-Unnamed_1
Caption: Supplementary Material provides key properties of established and candidate imprinted gene subset within the SAGE datasets  Click here for additional data file
Genes (12): ABCC9, B4GALNT4, CDK4, CDKN1C, HOXC4, HOXC9, KBTBD3, KCNQ1, NTM, RAB1B, RBP5, SLC67A1

Column: 793506.f1.pdf-67-Unnamed_1
Caption: Supplementary Material provides key properties of established and candidate imprinted gene subset within the SAGE datasets  Click here for additional data file
Genes (11): ATP10A, DLK1, FERMT2, FOXG1, MAGEL2, MKRN3, NDN, RTL1, SOX8, TMEM255B, UBE3A

Column: 793506.f1.pdf-68-Unnamed_1
Caption: Supplementary Material provides key properties of established and candidate imprinted gene subset within the SAGE datasets  Click here for additional data file
Genes (11): ACD, ANKRD11, CELF4, FOXF1, GAREM1, HOXB2, HOXB3, PLPP2, SALL1, TMEM88, USB1

Column: 793506.f1.pdf-69-Unnamed_1
Caption: Supplementary Material provides key properties of established and candidate imprinted gene subset within the SAGE datasets  Click here for additional data file
Genes (15): BLCAP, CHMP2A, CHST8, COL9A3, GNAS, ISM1, L3MBTL1, LILRB4, MZF1, NNAT, TSHZ3, ZNF225, ZNF229, ZNF264, ZNF550

Column: MBI2012-793506.nxml--Gene_symbol
Caption: imprinted genes and 120 candidate imprinted genes were annotated with the appropriate SAGE tags (**Table 1**)  SAGE tag annotation for established and candidate imprinted gene subsetNDUFA4GFI1NM019610DIRAS3BMP8BFUCA1TP73PRDM16PEX10WDR8DVL1Q5EBL5TMEM52HSPA6PTPN14HIST3H2BBOBSCNQ8NGX0VAX2OTX1Q96PX6ABCG8ZFP36L2CYP1B1RPL22TIGD1MYEOV2FTHFDZIC1HES1FGFRL1SPON2Q9NYJ6NAP1L5DUX2CDH18ADAMTS16Q8TBP5CSF2BTNL2FAM50BC6orf117HYMAIPLAGL1SLC22A2SLC22A3BRP44LDDCGRB10GLI3EVX1HOXA5HOXA2HOXA3HOXA11HOXA4TMEM60PEG10MAGI2PPP1R9ASGCETFPI2MESTCOPG2IT1CPA4MESTIT1KLF14SLC4A2FASTKPURGDLGAP2Q8N9I4FAM77DGPTKCNK9LY6DAPBA1NM182505FAM75D1ABCA1LMX1BEGFL7PHPT1NM144654GATA3Q9H6Z8LDB1INPP5F V2C10orf93NKX6-2PAOXC10orf91VENTX2WT1-Alt transKCNQ1OT1KCNQ1DNOSBPL5PKP3Q8N9U2IFITM1PHLDA2CDKN1CSLC22A18IGF2/INSIGF2ASH19KCNQ1B4GALNT4RAB1BKBTBD3NTRIABCC9RBP5HOXC4HOXC9SLC26A10CDK4Q96AV8Q9HCM7Q8N7V5FAM70BFOXG1CPLEKHC1DLK1MEG3RTL1ATP10APWCR1NDNSNURF/ SNRPNMAGEL2MKRN3UBE3AQ9P168SOX8SALL1C16orf57ACDFOXF1ANKRD11Q8N206TMEM88PYY2HOXB3HOXB2Q8N8L1FAM59ABRUNOL4TCEB3CQ8NE65Q8NB05PPAP2CTSH3CHST8ZNF225ZNF229ZNF264ZIM2/PEG3LILRB4ZNF550CHMP2AZNF42ISM1NNATBLCAPL3MBTLGNASGNASASCOL9A3C20orf20SIM2DGCR6FLJ20464
Genes (133): ABCA1, ABCC9, ABCG8, ACD, ADAMTS16, ALDH1L1, ANKRD11, APBA1, ATP10A, B4GALNT4, BLCAP, BMP8B, BTNL2, CDH18, CDK4, CDKN1C, CELF4, CFAP46, CHMP2A, CHST8, COL9A3, COPS9, COXFA4, CPA4, CSF2, CYP1B1, DDC, DGCR6, DIRAS3, DLGAP2, DLK1, DVL1, EGFL7, EVX1, FAM50B, FASTK, FERMT2, FGFRL1, FOXF1, FOXG1, FUCA1, GAREM1, GATA3, GFI1, GLI3, GNAS, GPT, GRB10, H2BC26, HES1, HOXA11, HOXA2, HOXA3, HOXA4, HOXA5, HOXB2, HOXB3, HOXC4, HOXC9, HSPA6, IFITM1, ISM1, KBTBD3, KCNK9, KCNQ1, KLF14, L3MBTL1, LDB1, LILRB4, LMX1B, LY6D, MAGEL2, MAGI2, MEST, MKRN3, MPC1, MRAP2, MRGBP, MZF1, NAP1L5, NDN, NKAIN3, NKX6-2, NNAT, NTM, OBSCN, OSBPL5, OTX1, PAOX, PEG10, PEX10, PHLDA2, PHPT1, PKP3, PLAGL1, PLPP2, PPP1R9A, PRDM16, PTPN14, PURG, RAB1B, RBP5, RPL22, RTL1, SALL1, SGCE, SIM2, SLC22A2, SLC22A3, SLC4A2, SLC67A1, SOX8, SPATA31D1, SPON2, TFPI2, TIGD1, TMEM255B, TMEM52, TMEM60, TMEM88, TP73, TSHZ3, UBE3A, USB1, VAX2, VENTX, WRAP73, ZFP36L2, ZIC1, ZNF225, ZNF229, ZNF264, ZNF550

Column: MBI2012-793506.pdf-0-Unnamed_2
Genes (9): C1QTNF12, DVL1, FUCA1, GFI1, OR11L1, PRDM16, PTPN14, TP73, VAX2

Column: MBI2012-793506.pdf-2-RPL22
Genes (12): ADAMTS16, ALDH1L1, BTNL2, CDH18, COPS9, CSF2, FGFRL1, HES1, NAP1L5, SPON2, TIGD1, ZIC1

Column: MBI2012-793506.pdf-3-Gene_symbol
Genes (18): DDC, EVX1, FAM50B, GLI3, GRB10, HOXA11, HOXA2, HOXA3, HOXA4, HOXA5, MAGI2, MPC1, MRAP2, PEG10, PLAGL1, SLC22A2, SLC22A3, TMEM60

Column: MBI2012-793506.pdf-6-CPA4
Genes (9): DLGAP2, FASTK, GPT, KCNK9, KLF14, LY6D, NKAIN3, PURG, SLC4A2

Column: MBI2012-793506.pdf-11-Gene_symbol
Genes (14): ABCC9, B4GALNT4, CDK4, DLK1, FERMT2, FOXG1, HOXC4, HOXC9, KBTBD3, KCNQ1, NTM, RAB1B, RBP5, TMEM255B

Column: MBI2012-793506.pdf-12-Gene_symbol
Genes (13): ACD, ANKRD11, ATP10A, FOXF1, MAGEL2, MKRN3, NDN, RTL1, SALL1, SNRPN, SOX8, UBE3A, USB1

Column: MBI2012-793506.pdf-13-Gene_symbol
Genes (13): CELF4, CHST8, GAREM1, HOXB2, HOXB3, LILRB4, PLPP2, TMEM88, TSHZ3, ZNF225, ZNF229, ZNF264, ZNF550

Column: MBI2012-793506.pdf-15-Unnamed_1
Genes (10): BLCAP, COL9A3, DGCR6, GNAS, ISM1, L3MBTL1, MRGBP, MZF1, NNAT, SIM2
